Paper: PMC2896718
Gene lists read by software from the paper's tables and supplementary files (Rummagene). Names were converted to human gene symbols, whatever the organism studied; row order is not kept.

Column: NIHMS165700-supplement-2.xls-POSITIONAL_candidates-Locus
Caption: in the largest segment at 6q21-22, had pancreas–enriched expression in the TiGER database 19 (**Supplementary Table 6**)
Genes (104): PDE7B, RPS12, VRK2, TBPL1, TSPYL1, OTX1, SANBR, SLC35F1, FANCL, RWDD1, GOPC, SMPDL3A, TBC1D32, FAM162B, TAAR5, TCF21, SLC2A12, HS3ST5, PELI1, ENPP3, TAAR1, SERTAD2, LGALSL, PEX13, CLVS2, NUS1, TRAF3IP2, HDAC2, EYA4, TSPYL4, TAAR8, STX7, COL10A1, VNN2, CALHM6, OR2A4, LAMA4, BCL11A, CEP85L, MDH1, SGK1, CCN6, TAAR6, UGP2, AFTPH, FRK, PLN, TMEM17, TUBE1, COMMD1, RFPL4B, SERINC1, RFX6, TAAR2, PKIB, TRDN, MOXD1, XPO1, ARG1, FABP7, DSE, HSF2, VPS54, ROS1, FYN, NT5DC1, MED23, CCN2, FAM184A, SLC18B1, KPNA5, ENPP1, MYB, B3GNT2, USP34, AHI1, PUS10, PAPOLG, MCM9, GJA1, MARCKS, ASF1A, TAAR9, AKAP7, ALDH8A1, SAMD3, VNN1, NKAIN2, EHBP1, RNF217, CALHM4, VGLL2, L3MBTL3, CCT4, GPRC6A, HBS1L, TMEM200A, DCBLD1, REL, ZUP1, MAN1A1, EPB41L2, CALHM5, RSPH4A
